Gene lists read by software from the paper's tables and supplementary files (Rummagene). Names were converted to human gene symbols, whatever the organism studied; row order is not kept.

Genes (7): PRSS3 VDR RPSA YY1 RXRB UXT PPARG
Column: grsb-7-2013-071.nxml--Gene
Caption: 0.01. In the EWS group, there was a positive correlation with IGFBP5 and KAT2B (**Table 7**)  Pearson correlation coefficients for genes belong to YY1 network adjusted for the fixed effectsEarly weaningGTF2BRP valueIGFBP5KAT2BPPARGRXRBSTAT5BVDRNormal weaning—creep feedingNormal weaning—no creep feeding

Paper: PMC3653888
